Paper: PMC9872045
Source: Rummagene, which extracts columns of genes from supplementary tables. Genes are given as human symbols even where the study used another organism, and not in the table's order.

Column: BJR-12-80.nxml--Gene
Caption: P DEG = 0.045, and PLAC9 (P TWAS = 0.007, P DEG = 0.015) (**Table II**)  Common genes among the transcriptome-wide association study results and the differentially expressed gene for degenerative cervical spondylosisCOL8A1PLAC9APLNRLMO1SCN4BLRRC45ARHGAP28CAPSRSPH1NGFSLC26A1BSPRY
Genes (12): SLC26A1 ARHGAP28 PLAC9 CAPS APLNR LRRC45 COL8A1 SCN4B RSPH1 LMO1 NGF BSPRY
